Paper: PMC8901764
Gene lists read by software from the paper's tables and supplementary files (Rummagene). Names were converted to human gene symbols, whatever the organism studied; row order is not kept.

Column: 41598_2022_Article_7291.nxml--Unnamed_13; 41598_2022_7291_MOESM1_ESM.xlsx-ST2-Unnamed_14
Caption: 1 we showed that rs967605-C is associated with higher BMI, adipocyte spontaneous lipolysis, and ZNF**4**  Genes differentially expressed between siZNF436 or siNUP85 and control cellsGenes differentially expressed between siZNF436 and control cellsQRFPPDE4AARHGAP26TRAF2TTC39BGenes differentially expressed between siNUP85 and control cellsADRB1BMPR2EIF4EBP1DDIT4
Genes (5): ANKRD44, PBX3, TBX15, WARS2, ZNF436

Column: 41598_2022_Article_7291.nxml--Unnamed_12
Genes (10): KDM3B, LPAR1, PCK1, REEP2, TBX15, TIGD7, WARS2, ZNF200, ZNF263, ZNF652

Column: 41598_2022_Article_7291.nxml--Gene_symbol
Genes (9): ADRB1, ARHGAP26, BMPR2, DDIT4, EIF4EBP1, PDE4A, QRFP, TRAF2, TTC39B

Column: 41598_2022_7291_MOESM1_ESM.xlsx-ST1-Unnamed_0
Caption: In our analysis of WHRadjBMI we used the SNPs listed in the file whradjbmi.giant-ukbb.meta.**1**  Supplementary Tables
Genes (14): EBPL, GGA3, GRB2, INVS, MRPS7, NID2, NUP85, PCK1, PEMT, STX17, TBX15, WARS2, ZNF263, ZNF436

Column: 41598_2022_7291_MOESM1_ESM.xlsx-ST3-Unnamed_14
Caption: In our analysis of WHRadjBMI we used the SNPs listed in the file whradjbmi.giant-ukbb.meta.**1**  Supplementary Tables
Genes (7): ALDH2, ANKS6, INVS, MASTL, PBX3, STX17, ZNF436

Column: 41598_2022_7291_MOESM1_ESM.xlsx-ST4-Unnamed_15
Caption: In our analysis of WHRadjBMI we used the SNPs listed in the file whradjbmi.giant-ukbb.meta.**1**  Supplementary Tables
Genes (11): ADAMTS8, KDM3B, LPAR1, PCK1, REEP2, TBX15, TIGD7, WARS2, ZNF200, ZNF263, ZNF652

Column: 41598_2022_7291_MOESM1_ESM.xlsx-ST5-Unnamed_15
Caption: In our analysis of WHRadjBMI we used the SNPs listed in the file whradjbmi.giant-ukbb.meta.**1**  Supplementary Tables
Genes (15): CIITA, EBPL, GGA3, GRB2, KDM3B, MIF4GD, MRPS7, NID2, NUP85, OPRL1, PEMT, REEP2, RGS19, TFEB, ZNF652

Column: 41598_2022_7291_MOESM1_ESM.xlsx-ST6-Unnamed_0
Caption: In our analysis of WHRadjBMI we used the SNPs listed in the file whradjbmi.giant-ukbb.meta.**1**  Supplementary Tables
Genes (366): ABCB6, ABCD2, ACAT2, ACKR3, ACSL4, ACSL5, ACTA2, ACVR1C, ADAM33, ADAMTS12, ADAMTS5, ADAMTS9, ADAP2, ADPRS, ADRA1B, AGO1, AGT, AIM2, ALG14, ANGPT1, ANKDD1B, ANKRD37, ANKRD50, ANKS3, ANXA7, AP1S2, APTX, ARFRP1, ARHGAP26, ARPC1B, ATG16L1, ATIC, ATL1, ATP11A, ATP13A3, ATP2A2, ATP5MC2, BCL2L14, BCR, BLOC1S2, BNC1, BTG3, C16orf89, C6, CAVIN4, CBX4, CCDC117, CCN1, CCND2, CD109, CDK14, CDK5RAP2, CDKL1, CEP131, CHI3L2, CHN1, CHPF, CINP, CNDP2, CNTFR, COBLL1, COL12A1, COL14A1, COL8A1, COX6C, COX7B, CPD, CRIM1, CRIP1, CRLF3, CRYL1, CTAGE1, CTSC, CTSD, CXCL14, CYP4V2, DCBLD1, DGLUCY, DHCR24, DLAT, DLG5, DNAJB2, DNAJB5, DNAL4, DPP9, DPY19L3, DUSP10, EDIL3, EIF3L, ELAPOR2, EMX2, ENO1, EPB41L2, EPHA5, ERO1A, ERO1B, ERP44, EXD3, EZR, F10, F2RL2, FABP3, FAM153A, FAM193B, FAM228B, FAM25C, FAP, FBXO27, FCRL1, FDPS, FDXR, FEZ1, FGD4, FGF7, FHL2, FIBIN, FILIP1L, FJX1, FKTN, FLNB, FMO2, FOXP1, FPR1, GAB1, GABARAPL1, GALNT5, GARRE1, GBP1, GCLM, GNA12, GNAQ, GNL3L, GOLGA6L22, GOLGA8R, GPER1, GPS1, GRB14, GRB7, GUCY1B1, H1-7, H4C2, HAMP, HAVCR1, HAVCR2, HCFC1R1, HDGFL2, HDHD5, HGF, HIPK2, HLA-DMA, HMGCR, HMGCS1, HS3ST3B1, IDI1, IGF1, IGFBP3, IL13RA2, IL1RAP, IL36R, ING2, IQGAP3, IRGQ, ITGA5, JAZF1, JMJD1C, KAT2A, KAT6A, KBTBD6, KDM5A, KDM5B, KIAA0930, KIF2C, KTN1, LAMA4, LASP1, LATS2, LCOR, LMNA, LMNB1, LRIG1, LRRC17, LRRC34, LRRC37A2, LRRC8A, MAGI1, MAL, MAST4, MDFIC, MDGA1, MED8, MFAP3L, MGLL, MGP, MLIP, MLLT11, MORN1, MPLKIP, MPP1, MS4A14, MT-ND1, MT1A, MT1E, MT1F, MT1G, MT1H, MT1M, MT2A, MTERF2, MVD, MYLK3, N4BP3, NAGLU, NARS2, NBL1, NEBL, NEXN, NGF, NIBAN2, NRG1, NTM, OMG, OR52W1, OSBPL10, OSBPL8, PALLD, PAM, PATZ1, PCBD1, PCLO, PCOLCE2, PDCD1LG2, PDE3B, PDE4A, PDLIM5, PER3, PERP, PFN2, PHACTR2, PHC1, PHLPP2, PICALM, PITPNA, PLBD2, PLCB2, PLEKHA2, PLGRKT, PM20D1, PNCK, PNPLA3, PNPLA6, POLRMT, POPDC3, PPFIBP1, PREX1, PROCA1, PRSS54, PSKH1, PSMC3, PSMC4, PSMD14, PSMG3, PTGFR, PTGFRN, PTK6, PTPN5, PTTG1IP, PYGB, QRFP, RAB3B, RANBP3L, RBM15B, REEP6, RERE, REXO2, RFLNA, RNASEH2A, RNASET2, RNF220, RPF2, RPIA, RPS6KA2, RRM2, RRP36, RTP4, RXRG, SAMD9L, SCML1, SCUBE3, SEL1L3, SEMA3A, SEMA5A, SEMA7A, SENP2, SEPHS1, SF3B6, SGTB, SLC35G4, SLC41A1, SLC6A15, SMURF2, SNAI3, SOCS2, SOX10, SPANXA1, SQLE, STARD4, STK16, STMN2, STX3, SUCO, SURF1, SURF2, SVEP1, SWI5, SYNE2, TAGLN, TARM1, TBC1D22B, TBX3, TCEA1, TFR2, TFRC, TIPRL, TMEM64, TMOD2, TMOD3, TNIP1, TP53TG3C, TRAF2, TRIM24, TRIO, TSPAN18, TSPYL2, TTC31, TTC39B, TUBA4A, TUBGCP4, TXNDC16, TXNRD1, UBXN2B, UCHL1, UCP2, USP10, VASH2, VASP, VEGFC, VEGFD, WDR44, WFDC10A, XPR1, ZBTB6, ZC3H13, ZEB1, ZFAND4, ZFTA, ZMYND10, ZNF174, ZNF35, ZNF436, ZNF518B, ZNF544, ZNF658, ZNF660, ZNF684, ZNF713, ZNF738

Column: 41598_2022_7291_MOESM1_ESM.xlsx-ST7-Unnamed_0
Caption: In our analysis of WHRadjBMI we used the SNPs listed in the file whradjbmi.giant-ukbb.meta.**1**  Supplementary Tables
Genes (321): ABCC3, ADAM23, ADAMTS1, ADAMTSL1, ADIPOR2, ADRB1, AEN, AGTR1, ALPK2, ALYREF, ANGPT1, ANK3, ANKRD13A, AOC2, APBB2, ARF4, ARG2, ARSJ, ASNS, ASPN, ATF6B, AVEN, BAD, BAG2, BAG3, BHLHE40, BICC1, BID, BMERB1, BMP1, BMPR2, C12orf75, C6orf120, CACNA2D1, CALB1, CAMSAP2, CAPG, CARMIL1, CASP3, CASP7, CBS, CCDC102B, CCDC3, CCL2, CCN1, CCN2, CCND1, CCP110, CD248, CD34, CD44, CDC26, CDH18, CEMIP2, CHSY1, CIART, CKAP4, CLEC3B, CMKLR2, CNOT2, CNOT3, CNR1, CNTN3, COL11A1, COL1A1, COL8A1, COLGALT1, CORIN, CORO2B, COXFA4L2, CPM, CREB3L1, CREM, CRISPLD2, CRLF1, CSRP1, DAAM2, DCAF7, DCPH1, DDIT4, DFFB, DHCR24, DHCR7, DKK1, DKK3, DNAH1, DNASE2, DPT, DSP, DUSP1, EDIL3, EEFSEC, EFEMP2, EGR1, EHD3, EIF4EBP1, ELK4, EMP1, EMP3, ENG, EPHB6, EPHX1, ERO1B, F2RL2, FADS2, FAIM2, FAM107A, FAM89B, FBLN5, FBN1, FBN2, FBXL12, FBXL7, FDPS, FGFR1, FHL2, FKBP9, FLRT2, FRMD6, FRZB, FUCA2, G6PD, GALNT10, GALNT15, GCLM, GLA, GPER1, GPX1, GPX3, GPX8, GRIA1, H2AC6, HACD4, HCFC1R1, HDAC7, HERPUD1, HEXD, HSD11B1, HYOU1, IER5, IFITM2, IFITM3, IGFBP6, IGFBP7, IL17D, IL20RB, IL33, IMPDH1, INSYN1, IRF9, ITGA11, ITGBL1, JAM2, JDP2, KCND2, KCNE4, KCNIP3, KCNMA1, KIAA0930, KRTAP5-4, LAYN, LEP, LOX, LOXL3, LPCAT2, LPGAT1, LRFN3, LRP10, LRRC8A, LRRN3, LSAMP, LURAP1L, MALT1, MAPRE2, MARVELD1, MASP1, MATN2, MOXD1, MRAS, MRC2, MRPL14, MRPL23, MSANTD3, MSC, MSMO1, MTA2, MXI1, MYADM, MYDGF, NABP1, NAGLU, NDNF, NEDD4, NEGR1, NFASC, NID1, NNAT, NNMT, NPC1, NPR3, NQO1, NUDCD2, NUMB, NUP85, OASL, OLFML3, OMD, ORAI3, OSR1, OSR2, P3H1, P4HTM, PAPPA2, PCBP3, PCOLCE, PDE3A, PDGFD, PDGFRB, PDGFRL, PHGDH, PIR, PLA2R1, PLAC9, PLEKHF1, PLOD1, PLOD3, PLXDC1, PLXNA2, POMGNT2, POPDC1, POSTN, PSAT1, PSG5, PTHLH, PTPN14, PTRHD1, PTX3, PYCARD, PYCR1, QPCT, QSOX1, RAB24, RAMP2, RAPH1, RASSF2, RCN3, RERG, RGCC, RHOJ, RIOK1, RMND5A, RNF6, RRAS, RRP8, RYBP, S100A16, S100A4, SCAND1, SCFD2, SCN7A, SCRG1, SDC1, SEMA3C, SERPINE1, SERPINH1, SERTAD2, SGK1, SGSH, SH2D4A, SIAH2, SIL1, SIM1, SLC25A43, SLC2A10, SLC2A3, SLC39A10, SLC39A14, SLC43A3, SLC6A9, SMAD3, SMIM15, SNAI2, SOX12, SPRTN, SSPN, SSR1, ST3GAL1, STC2, SYVN1, TAGLN, TENT5A, TFDP1, TFPI2, TGFB1I1, THBS1, THY1, TMEM109, TMEM41B, TMEM67, TMEM87B, TMX4, TNC, TNFAIP6, TNPO2, TOB2, TPM1, TRABD, TRMT112, TRNP1, TSC22D3, TXNRD1, UBE2T, UBXN2A, UGCG, VASN, VGLL3, WARS1, WNT5A, WNT5B, ZBTB38, ZNF358

Column: 41598_2022_7291_MOESM1_ESM.xlsx-ST9-Unnamed_0
Caption: In our analysis of WHRadjBMI we used the SNPs listed in the file whradjbmi.giant-ukbb.meta.**1**  Supplementary Tables
Genes (21): ADRB3, BMP7, CIDEA, CLSTN3, COX7A1, EBF2, EDNRB, EPSTI1, FGF21, HSPB7, LHX8, MTUS1, MYF5, PDK4, PLIN5, PPARGC1A, PRDM16, PREX1, SIRT1, UCP1, ZIC1
